Source: Rummagene, which extracts columns of genes from supplementary tables. Genes are given as human symbols even where the study used another organism, and not in the table's order.

Genes (47): CDC5L, AAAS, CCAR1, CMIP, ALDH18A1, ANTXR1, COL18A1, CLP1, ACSL3, ACOD1, ABHD6, CPSF3, C5orf15, ADGRF5, ARMCX2, CPSF6, COXFA4L3, ARL2, ANKH, B4GALT7, ACLY, ADAM12, COL4A2, APLP2, POLR1G, APP, AATF, CCN2, ACVR1B, ACKR3, CHD4, COLEC12, CBX5, ASPH, CALCOCO1, CCNK, AKAP1, CDH5, ADARB1, ADAMTS1, CNKSR3, CHLSN, BCLAF1, CDK18, CPSF7, BMPR2, BET1L
Column: 18_2023_4859_MOESM6_ESM.pdf-0-Symbol
Caption: Supplementary file6 (PDF 181 KB)

Genes (47): GABARAPL2, EEF1D, DCBLD2, DNAJB2, GID8, DHCR24, DDX5, FTSJ3, DDX21, EXOG, FLT4, FLRT2, DTX2, GATAD2B, EPHB4, ERG, ERH, FAR1, FBL, FCER1G, CRIM1, DHX15, DDX24, CSTF2, ERG28, CYYR1, ECE1, DDX39A, FGFR1, FOSL2, FUNDC2, DAAM1, DDX18, FN1, DNAJC16, EIF4A3, DKC1, EDN1, GGCX, EXOSC5, DDX42, GATAD2A, EXT2, FLT1, EPHA2, DDX17, DHDDS
Column: 18_2023_4859_MOESM6_ESM.pdf-1-CREB1
Caption: Supplementary file6 (PDF 181 KB)

Genes (45): GLT8D1, HNRNPA2B1, GOSR1, GPAA1, HNRNPU, HNRNPD, GPR107, JUNB, IFIH1, IFNAR1, IKBIP, HNRNPH1, IFITM3, GOLGA5, INTS2, HSD17B7, ITM2B, HNRNPM, HNRNPC, IGFBP7, GOLGA2, IMP4, INTS6, IL4R, HNRNPL, HMG20A, INTS13, IL2RG, IFITM2, INTS3, ITPRIPL2, ITM2C, GLG1, HDAC2, JAG1, IL1RAP, INTS5, ILF3, GRAP, IFIT1B, HEATR1, IK, GPRC5B, HMGA1, IGFBP4
Column: 18_2023_4859_MOESM6_ESM.pdf-2-GJA1
Caption: Supplementary file6 (PDF 181 KB)

Genes (48): MRPL15, MAP1LC3B, NDFIP1, MTREX, LEMD3, MTA1, MMP14, LRP8, MGAT1, MYCT1, LDLR, MPHOSPH10, NCOA5, MGAT2, MMRN2, MITD1, NAT10, MRPS16, LRP10, MXRA8, LRRC32, NUCLEOLIN, MRPS23, LYAR, KIAA2013, KHSRP, NBR1, LRP12, MRPS28, LAPTM4A, MYBBP1A, MBD3, KEAP1, LARP4B, NCOA4, MTA2, MED17, MGAT4B, MFAP3, MPZL1, LAMA4, NDFIP2, LGALS8, MGP, MSMO1, MYEF2, MRTO4, KIRREL1
Column: 18_2023_4859_MOESM6_ESM.pdf-3-KDR
Caption: Supplementary file6 (PDF 181 KB)

Genes (49): RAD50, PLEKHB2, NHP2, PAK1IP1, PYCR2, PHF5A, RBBP7, PROS1, PELP1, PLXNA4, NOTCH2, PABPN1, PDCD11, PCDHB16, NUP98, NUP107, PCDH17, POLDIP3, NSG1, NOP10, PCDHGC3, ORAI1, PRPF3, NOL6, NUP35, PI4K2B, NTN1, NVL, PAM, PRPF4, NIP7, NT5DC2, PHF3, NPM1, PACSIN3, NPTX1, PTBP1, PCDH12, NUP88, RBFOX2, PEX14, NTN4, PRPF40A, NOTCH1, RAVER1, NRP2, NID1, PLVAP, PTPRB
Column: 18_2023_4859_MOESM6_ESM.pdf-4-NDN
Caption: Supplementary file6 (PDF 181 KB)

Genes (47): RRP9, SDCBP, RRP15, RPL27, RBM19, RBM17, SAFB, SERBP1, RCC1, RPL35A, RPL9, SERINC1, RPL5, RPS27L, SEMA7A, ROBO4, SCARF1, RDH11, RRP1B, SCD, RPL7L1, RBMX, RBM28, SF3B2, RPL13A, RPL17, RTCB, RPL35, SF3B1, RPL27A, SERINC3, SARNP, RMDN3, RNF40, RPS11, SEMA3F, RPL18A, RDH12, RIOX1, SF3A3, SELP, SDCBP2, RNF213, RELN, RBM8A, RRP8, SCO2
Column: 18_2023_4859_MOESM6_ESM.pdf-5-RBM14
Caption: Supplementary file6 (PDF 181 KB)

Genes (49): TCN2, SMARCE1, SQSTM1, STX5, SLC20A1, SNW1, TCOF1, SLC38A10, TGFBR2, SRPRA, TCERG1, SRPK1, TBK1, TINAGL1, THBS1, THOC1, ST8SIA4, SON, TAX1BP1, SLC30A4, SMU1, TBC1D17, SHMT2, SURF6, SYF2, TMED1, THBS2, TGFB2, SLIRP, TEFM, SNRPA1, SRSF10, THRAP3, SGMS1, SNRPD3, TIMP3, TARDBP, SLC35B2, TM9SF1, SNRPD2, THOC7, SUMO1, SNU13, SMARCA5, TACO1, SGCE, SPARC, SHC1, SMNDC1
Column: 18_2023_4859_MOESM6_ESM.pdf-6-SFPQ
Caption: Supplementary file6 (PDF 181 KB)

Genes (32): WBP1L, UTP4, TNIP1, URB2, TMEM160, TNC, TMEM161A, TOR1AIP1, WDR18, XAB2, VIM, XPO6, UBIAD1, POLR1F, WDR43, TOX4, U2AF2, ZNF326, WDR36, ZFPL1, TMEM59, TRIM6-TRIM34, TMEM209, TMEM176A, UTP11, UTP3, UXS1, TMEM176B, TMEM127, WWP2, YBX3, VCAM1
Column: 18_2023_4859_MOESM6_ESM.pdf-7-Tmem115
Caption: Supplementary file6 (PDF 181 KB)

Genes (112): ALKBH5, CFAP58, ATP5PO, CEP55, TM9SF4, POLR1G, CNPY3, DENND3, RALBP1, MGST3, MPST, AMBRA1, AIF1, PITPNM2, CHM, CYB5B, UBA2, BOD1L1, WFS1, DUSP3, HEXB, MAN1C1, F13A1, RGS10, COL6A2, RAB3IL1, PTGS1, PRKX, DDX31, DECR1, GALC, PAOX, GPX4, HPGDS, HYAL2, ATP5MG, RAB18, RPS29, MYH9, NDUFB10, USP16, OSBPL9, ISOC2, VPS18, GNPNAT1, ACP1, WWP1, OPA3, CLIC5, EXTL3, CARD19, AUP1, CSRP2, COL6A1, UNC93B1, MICU2, PRDX2, LPCAT1, WDR45B, NFS1, GHITM, NDUFB2, MAVS, N4BP1, TYW5, RPS10, CNOT11, NPL, CTSB, TWF2, GGA2, MTCL2, PDXK, GUCY1B1, PGAP1, SEC22B, AKR7A2, MYH3, COL6A3, C12orf57, C19orf12, PPT1, ITPRIP, SLC35F6, CTSZ, CHUK, PPIF, TSPO, FREM1, HPGD, RPS6KC1, PCCA, EMILIN1, NUBPL, TRPC4AP, CSRP1, MRPL43, SYNJ2BP, SOD1, EOGT, SNX8, RPS17, RBCK1, NID2, HSD11B1, CYP2B6, GUSB, UQCRFS1, MRPL32, G6PD, CAPNS1, SLC37A2
Column: 18_2023_4859_MOESM4_ESM.pdf-0-Symbol
Caption: Supplementary file4 (PDF 96 KB)

Genes (76): SPOUT1, TMEM14C, PPIL4, KIAA0930, ECD, THOC7, TTC7B, DCPH1, ZFHX4, SYNGR1, SLC16A1, RPA3, SLC20A1, ARL8B, ABHD17B, KLC4, NFXL1, ITGA9, NPR1, ABHD17A, EPB41L5, HLA-DRB5, ITGA3, LY9, GPRC5A, RPL12, LPIN2, TOX4, TTC13, NEK9, TBXAS1, ZBTB21, RSF1, SEC61G, WDR81, RCL1, TANGO6, IFI16, HFE, RBIS, ENG, FOCAD, NT5E, TTC7A, RGN, ACE, RSBN1L, EPB41L3, NFIA, INTS12, FOXK1, SDR39U1, TMEM100, ECE1, POMP, NME2, USP48, FYB1, TFRC, ENAH, CROCC2, MED13, GINS4, NUDT2, RBBP6, RALGPS2, KCTD12, ICAM1, RTF2, TIE1, P2RX4, RBBP5, PPP4R3A, ANKRD44, CAV2, PFDN5
Column: 18_2023_4859_MOESM4_ESM.pdf-1-DHX33
Caption: Supplementary file4 (PDF 96 KB)

Genes (11): CDH5, MAP1LC3B, BNIP3, NOS3, PINK1, MET, BNIP3L, AKT1, ATG16L1, GAPDH, ATG5
Column: 18_2023_4859_MOESM7_ESM.pdf-0-Antigen
Caption: Supplementary file7 (PDF 65 KB)

Paper: PMC10352428
